Paper: PMC6393982
Gene lists read by software from the paper's tables and supplementary files (Rummagene). Names were converted to human gene symbols, whatever the organism studied; row order is not kept.

Column: 12974_2019_1439_MOESM1_ESM.docx-1-Gene
Caption: comparisons to prevent false positive results. For genetic data, p values up to 0.0042 (0.05/**1**)  Table S1. Power calculations. Table S2. SNPs included in the study with their predicted and experimentally determined functions. Table S3. Excessive daytime sleepiness and sleep attacks, visual hallucinations, and nausea and vomiting. Table S4. Orthostatic hypotension, peripheral edema, and impulse control disorders. Table S5. Motor fluctuations and dyskinesia. (DOCX 56 kb)
Genes (7): IL6 GPX1 CARD8 CAT NOS1 SOD2 NLRP3
